Source: Rummagene, which extracts columns of genes from supplementary tables. Genes are given as human symbols even where the study used another organism, and not in the table's order.

Genes (23): IGF2BP2, PPP1R15A, PDGFA, D2HGDH, TPM4, GNAI2, DMRT1, CALR, HELLS, GYPA, TGFB1, HLA-DRA, FKBP8, YWHAE, RHOG, PARVB, CD68, SFXN2, CTSW, MAP2K2, TOP2A, ABCA5, STAT4
Column: 12920_2023_Article_1779.nxml--Gene
Caption: were first analyzed. A total of 23 expressed iron metabolism-related genes (Fig. 2E-H; Table **1**)  Differentially expressed iron metabolism-related genesPARVBYWHAEMAP2K2TGFB1HLA-DRARHOGGNAI2TPM4CALRIGF2BP2CD68FKBP8PPP1R15AGYPASTAT4PDGFACTSWD2HGDHHELLSDMRT1ABCA5TOP2ASFXN2

Paper: PMC10762978
